Paper: PMC5429027
Gene lists read by software from the paper's tables and supplementary files (Rummagene). Names were converted to human gene symbols, whatever the organism studied; row order is not kept.

Column: v1.xml-Table_3-Nearest_Gene
Genes (5): CXCR4, EGFR, GLDC, MOBP, NSF
